Source: Rummagene, which extracts columns of genes from supplementary tables. Genes are given as human symbols even where the study used another organism, and not in the table's order.

Genes (2436): A1CF, A2M, AAAS, ABCA4, ABCB1, ABCC11, ABCC2, ABCC3, ABCC4, ABCC5, ABCC6, ABCC8, ABCF1, ABCG2, ABHD6, ABO, ACACA, ACAD8, ACAN, ACE, ACKR3, ACOT7, ACOXL, ACP1, ACP5, ACR, ACSBG1, ACTA2, ACTB, ACTBL2, ACTG1, ACTG2, ACTN1, ADA, ADA2, ADAD1, ADAM10, ADAM11, ADAM15, ADAM17, ADAM8, ADAMTS12, ADAMTS3, ADAMTS4, ADAMTS5, ADAMTS7, ADAMTS9, ADAR, ADCYAP1R1, ADGRE2, ADGRE5, ADGRG1, ADI1, ADIPOQ, ADIPOR1, ADIPOR2, ADM, ADORA2A, ADORA3, ADRA1A, ADRA2B, ADRB2, ADRB3, ADRM1, AFF1, AFF3, AFP, AGBL2, AGBL3, AGER, AGPAT1, AGT, AGTR1, AGTR2, AGXT2, AHI1, AHNAK, AHR, AHSA1, AHSG, AICDA, AIF1, AIFM2, AIM2, AIMP1, AIMP2, AIRE, AKAP12, AKIRIN2, AKR1D1, AKT1, AKT2, ALB, ALCAM, ALDH1A1, ALDH1A2, ALDH1A3, ALDH2, ALOX12, ALOX15, ALOX5, ALOX5AP, ALPK1, ALPP, AMACR, AMD1, AMH, AMOT, AMPD1, ANG, ANGPT1, ANGPT2, ANGPTL4, ANKH, ANKRD55, ANO8, ANP32B, ANPEP, ANXA1, ANXA2, ANXA3, ANXA4, ANXA5, ANXA6, AOC1, APAF1, APC, APCS, APLN, APOA1, APOA2, APOB, APOBEC3C, APOE, APOL6, APOM, APP, APRT, AQP1, AQP9, AR, ARC, ARCN1, AREG, ARG1, ARG2, ARHGAP24, ARHGEF2, ARHGEF5, ARHGEF7, ARID5B, ARL15, ARMH1, ARPC1A, ARRB1, ARRB2, ASAH1, ASB15, ASCC1, ASF1A, ASIC1, ASIC3, ASIP, ASPA, ASPM, ASPN, ASPSCR1, ASRGL1, ATAT1, ATF2, ATF3, ATF6B, ATF7IP, ATG16L1, ATG5, ATIC, ATM, ATN1, ATOH1, ATP1A1, ATP6V1G1, ATP6V1G2, ATP6V1H, ATR, ATRNL1, AURKA, AZGP1, B3GAT1, B3GNT2, B3GNT9, B4GALT1, B4GALT7, BACH2, BAG6, BAIAP2L1, BAK1, BANK1, BANP, BATF, BAX, BBC3, BCHE, BCL2, BCL2A1, BCL2L1, BCL2L11, BCL2L12, BCL2L15, BCL3, BCL6, BCR, BCS1L, BDKRB2, BDNF, BECN1, BEST1, BGLAP, BGN, BHLHE41, BIRC2, BIRC3, BIRC5, BLK, BLTP1, BLTP3A, BMAL1, BMAL2, BMP10, BMP2, BMP4, BMP5, BMP6, BMS1, BMX, BPI, BRAF, BRD1, BRD2, BRD3, BRD4, BRS3, BSG, BTG3, BTK, BTLA, BTN1A1, BTNL2, C1QTNF3, C1QTNF6, C2, C3, C3AR1, C4A, C4B, C4B_2, C5, C5AR1, C6orf47, C9orf72, CA1, CA2, CA3, CABIN1, CACNA1S, CALCRL, CALD1, CALHM6, CALM1, CALM2, CALM3, CALR, CAMKMT, CAMP, CAPG, CAPRIN1, CARD8, CARD9, CASC3, CASP1, CASP10, CASP12, CASP3, CASP5, CASP7, CASP8, CASR, CAST, CASTOR1, CAT, CAV1, CAV2, CAVIN2, CBLIF, CBLL2, CCDC134, CCDC88C, CCHCR1, CCK, CCL1, CCL11, CCL13, CCL14, CCL17, CCL18, CCL19, CCL2, CCL20, CCL21, CCL22, CCL23, CCL24, CCL25, CCL26, CCL27, CCL28, CCL3, CCL3L1, CCL4, CCL4L1, CCL4L2, CCL5, CCL7, CCL8, CCN1, CCN2, CCN4, CCN5, CCN6, CCNB1, CCND1, CCNG2, CCR1, CCR10, CCR2, CCR3, CCR4, CCR5, CCR6, CCR7, CCR9, CCRL2, CCT3, CD109, CD14, CD160, CD163, CD19, CD1C, CD1D, CD2, CD209, CD22, CD226, CD244, CD247, CD248, CD27, CD274, CD276, CD28, CD2AP, CD34, CD36, CD38, CD3E, CD4, CD40, CD40LG, CD44, CD46, CD47, CD48, CD5, CD55, CD58, CD59, CD6, CD63, CD68, CD69, CD70, CD74, CD79A, CD80, CD82, CD83, CD84, CD86, CD8A, CD9, CD93, CDA, CDAN1, CDC42, CDC42EP1, CDC42EP3, CDCA5, CDCP1, CDH11, CDK1, CDK2, CDK2AP2, CDK4, CDK5R1, CDK5RAP2, CDK6, CDK7, CDKAL1, CDKN1A, CDKN1B, CDKN2A, CDKN2C, CDKN2D, CDKN3, CDSN, CEACAM8, CEBPB, CEBPD, CELF2, CEMIP, CENPE, CEP70, CEP89, CFAP20DC, CFB, CFDP1, CFH, CFLAR, CFTR, CHAT, CHD7, CHEK2, CHGA, CHI3L1, CHID1, CHN2, CHP1, CHRM3, CHRNA7, CHST3, CHST4, CHUK, CIAO1, CIAO3, CIB1, CIC, CIITA, CILP, CIP2A, CIRBP, CISH, CIZ1, CLDN1, CLDN7, CLEC10A, CLEC12A, CLEC16A, CLEC1B, CLEC4A, CLEC4E, CLEC5A, CLEC6A, CLEC7A, CLIC1, CLN8, CLOCK, CLSTN2, CLTA, CLU, CLYBL, CMKLR1, CNN2, CNR1, CNR2, CNTFR, CNTN2, CNTRL, COG2, COG6, COL11A2, COL12A1, COL18A1, COL1A1, COL1A2, COL2A1, COL4A1, COL4A5, COL6A1, COL9A2, COLQ, COMMD1, COMP, COTL1, COX5A, COX8A, COXFA4L2, CP, CPA1, CPA4, CPAP, CPB1, CPB2, CPOX, CPQ, CR1, CR2, CRABP1, CRABP2, CREB1, CREB3, CREBBP, CREBRF, CREG1, CRH, CRHR1, CRHR2, CRIP3, CRIPTO, CRIPTO3, CRISP2, CRISP3, CRK, CRKL, CRP, CRYGD, CSE1L, CSF1, CSF1R, CSF2, CSF2RA, CSF3, CSF3R, CSK, CSMD3, CSNK1E, CSNK2B, CSRP3, CST3, CSTF3, CTH, CTHRC1, CTIF, CTLA4, CTNNB1, CTRB1, CTSB, CTSC, CTSD, CTSK, CTSL, CTSS, CUL1, CUL5, CUX1, CX3CL1, CX3CR1, CXCL1, CXCL10, CXCL11, CXCL12, CXCL13, CXCL16, CXCL2, CXCL3, CXCL5, CXCL6, CXCL8, CXCL9, CXCR1, CXCR2, CXCR3, CXCR4, CXCR5, CXCR6, CYB5A, CYBA, CYBB, CYCS, CYLD, CYP17A1, CYP19A1, CYP1A1, CYP1A2, CYP21A2, CYP26A1, CYP26B1, CYP2B6, CYP2C19, CYP2D6, CYP2E1, CYP2R1, CYP3A4, CYP3A5, CYP4V2, CYP7B1, CYRIB, CYSLTR1, DAXX, DBP, DBR1, DCC, DCDC2C, DCK, DCLK3, DCLRE1C, DCTN4, DCTN6, DDA1, DDAH1, DDAH2, DDIT4, DDR1, DDR2, DDX39A, DDX39B, DDX6, DECR1, DEDD, DEF6, DEFA1, DEFA3, DEK, DENND1A, DGKQ, DHCR7, DHFR, DHODH, DHX16, DHX32, DHX40, DICER1, DKK1, DKK2, DKK3, DLEU7, DLG2, DLL1, DMD, DNAH8, DNAJA2, DNAJB1, DNAJB4, DNAJB6, DNAJC14, DNASE1, DNASE1L3, DNASE2, DNER, DNM1L, DNMT1, DNMT3B, DNTT, DOCK2, DOT1L, DPEP1, DPP4, DR1, DRD2, DSPP, DST, DUSP1, DUSP2, DUSP22, DUSP8, DVL2, DYRK1A, E2F2, EBAG9, EBF3, EBI3, EBNA1BP2, EBP, EDN1, EDNRA, EDNRB, EFEMP1, EFEMP2, EFHC2, EFNB1, EFNB2, EGF, EGFL8, EGFR, EGLN1, EGR1, EGR2, EHMT1, EHMT2, EIF2AK2, EIF4E, EIF4EBP1, EIF4G1, ELANE, ELAVL1, ELAVL2, ELF3, ELK3, ELMO1, ELN, EMCN, EMD, ENG, ENGASE, ENHO, ENO1, ENOX1, ENPP1, ENPP2, ENTPD1, EOMES, EPAS1, EPB41L5, EPHA1, EPHA3, EPHB1, EPHB2, EPO, ERAP2, ERBB2, ERBB3, ERCC2, EREG, ERG, ERICH1, ERV3-1, ESR1, ESR2, ESRRB, ETFA, ETS1, ETS2, EXOC4, EXOSC1, EXT1, EZH2, F10, F2, F2R, F2RL1, F3, F9, FABP5, FADD, FADS1, FADS2, FAM107A, FAM167A, FAM53B, FAP, FAS, FASLG, FAT1, FBL, FBXO2, FBXW8, FCER2, FCGR1A, FCGR2A, FCGR2B, FCGR2C, FCGR3A, FCGR3B, FCGRT, FCN1, FCN2, FCRL3, FCRL4, FCRLA, FGB, FGD1, FGF1, FGF13, FGF2, FGF21, FGF23, FGF4, FGF7, FGF9, FGFR1, FGFR3, FHL1, FHL2, FHL5, FIP1L1, FKBP5, FLACC1, FLG, FLNA, FLNB, FLT1, FLT3, FLT3LG, FLT4, FLVCR2, FN1, FOLR1, FOLR2, FOS, FOSB, FOSL1, FOXC1, FOXJ1, FOXJ3, FOXO1, FOXO3, FOXO4, FOXP3, FPGS, FPR1, FPR2, FRZB, FSCN1, FST, FSTL1, FSTL3, FTL, FTO, FURIN, FUT4, G0S2, G3BP1, GAB2, GABBR1, GABBR2, GABPA, GADD45A, GADD45B, GADD45GIP1, GALNT18, GAPDH, GARS1, GART, GAS6, GATA1, GATA2, GATA3, GATA4, GC, GCFC2, GCG, GCH1, GCHFR, GCK, GCLC, GDAP1, GDE1, GDF11, GDF15, GDF2, GDF5, GDNF, GDPD5, GEM, GFRA1, GGCT, GGH, GGT6, GH1, GHRL, GHSR, GIN1, GIT2, GJA1, GLB1, GLCCI1, GLI1, GLP1R, GLS, GNA12, GNAQ, GNB3, GNE, GNL1, GNS, GORASP1, GP6, GPANK1, GPBAR1, GPC1, GPC5, GPER1, GPI, GPLD1, GPR15, GPR3, GPR39, GPR42, GPR65, GPRC5A, GPSM3, GPT, GPX1, GRAP2, GRB2, GREM1, GRHL3, GRIA1, GRIK4, GRK1, GRK2, GRK5, GRK6, GRN, GRP, GRPR, GSDMB, GSDME, GSK3B, GSN, GSTK1, GSTM1, GSTM2, GSTP1, GSTT1, GTF2H1, GTF2I, GTF2IRD1, GUSB, GYS1, GZMA, GZMB, GZMM, H2BC12L, H4C1, H4C11, H4C12, H4C13, H4C14, H4C15, H4C2, H4C3, H4C4, H4C5, H4C6, H4C8, H4C9, HAGH, HAMP, HAPLN1, HARS1, HARS2, HAS1, HAS3, HAVCR1, HAVCR2, HCLS1, HCRTR1, HDAC1, HDAC3, HDAC4, HDAC5, HDAC6, HDAC9, HDC, HDGF, HECTD4, HES1, HESX1, HEXA, HEXB, HFE, HGF, HIF1A, HIP1, HIPK2, HIVEP3, HK1, HK2, HLA-A, HLA-B, HLA-C, HLA-DMA, HLA-DMB, HLA-DOA, HLA-DOB, HLA-DPA1, HLA-DPB1, HLA-DQA1, HLA-DQA2, HLA-DQB1, HLA-DQB2, HLA-DQB3, HLA-DRA, HLA-DRB1, HLA-DRB3, HLA-DRB4, HLA-DRB5, HLA-E, HLA-G, HMGA2, HMGB1, HMGCR, HMMR, HMOX1, HNRNPA2B1, HNRNPC, HNRNPDL, HOOK1, HOXB2, HOXC6, HOXD10, HOXD11, HOXD13, HOXD4, HOXD9, HP, HPGDS, HPRT1, HPSE, HRAS, HRG, HRH4, HSD11B1, HSD11B2, HSD17B6, HSD17B8, HSP90AA1, HSP90B1, HSPA14, HSPA1A, HSPA1B, HSPA1L, HSPA4, HSPA5, HSPA8, HSPB1, HSPB2, HSPB3, HSPB8, HSPBP1, HSPD1, HTD2, HTR2A, HTRA1, HYAL2, IAPP, IBTK, ICA1, ICAM1, ICAM3, ICOS, ICOSLG, ID1, IDO1, IDO2, IER3, IFI16, IFI27, IFI35, IFI44, IFI44L, IFIH1, IFIT1, IFIT2, IFNA1, IFNA13, IFNB1, IFNG, IFNGR1, IFNGR2, IFNL1, IFNL2, IFNLR1, IGF1, IGF1R, IGF2, IGFBP1, IGFBP3, IGFBP4, IGFBP5, IGFBP6, IGFBP7, IGH, IKBKB, IKBKE, IKZF2, IKZF3, IL10, IL10RA, IL10RB, IL11, IL11RA, IL12A, IL12B, IL12RB1, IL12RB2, IL13, IL15, IL15RA, IL16, IL17A, IL17B, IL17D, IL17F, IL17RA, IL17RC, IL17RD, IL18, IL18BP, IL18R1, IL18RAP, IL19, IL1A, IL1B, IL1R1, IL1R2, IL1RAP, IL1RAPL1, IL1RN, IL2, IL20, IL20RA, IL20RB, IL21, IL21R, IL22, IL22RA1, IL23A, IL23R, IL24, IL25, IL26, IL27, IL27RA, IL2RA, IL2RB, IL2RG, IL3, IL32, IL33, IL34, IL36B, IL37, IL38, IL4, IL4I1, IL4R, IL5, IL5RA, IL6, IL6R, IL6ST, IL7, IL7R, IL9, IL9R, ILF3, IMPACT, INHBA, INPP5D, INS, INSR, INSRR, INTS4, IP6K3, IRAK1, IRAK2, IRAK3, IRAK4, IRF1, IRF3, IRF4, IRF5, IRF8, IRS1, IRX1, IRX5, ISG15, ISG20, ISL1, ISYNA1, ITCH, ITGA1, ITGA2, ITGA2B, ITGA4, ITGA5, ITGA6, ITGA9, ITGAE, ITGAL, ITGAM, ITGAV, ITGAX, ITGB1, ITGB2, ITIH1, ITIH4, ITPR2, ITPR3, ITSN1, IVNS1ABP, JAG1, JAK1, JAK2, JAK3, JAM2, JAM3, JAZF1, JTB, JUN, JUNB, JUND, KANK4, KAT2A, KAT5, KAT7, KCNA4, KCNIP3, KCNMA1, KCNQ1, KDM6A, KDM6B, KDR, KEAP1, KHDRBS1, KHSRP, KIDINS220, KIF26B, KIF5A, KIFBP, KIR2DL1, KIR2DL2, KIR2DL3, KIR2DL5A, KIR2DL5B, KIR2DS1, KIR2DS2, KIR2DS3, KIR2DS4, KIR2DS5, KIR3DL1, KIR3DL2, KIR3DS1, KIT, KITLG, KL, KLF12, KLF2, KLF4, KLF6, KLK1, KLK3, KLRB1, KLRC1, KLRC2, KLRC4-KLRK1, KLRD1, KLRK1, KMT2A, KNG1, KPNA1, KPNA2, KRIT1, KRT13, KRT16, KRT20, KRT5, KRT7, KRT8, KRTAP5-9, KYNU, LAG3, LAIR1, LAIR2, LAMA3, LAMP3, LAMTOR2, LANCL1, LAT, LBH, LBP, LBR, LCAT, LCE3B, LCE3C, LCK, LCN2, LDLR, LECT2, LEP, LGALS1, LGALS2, LGALS3, LGALS3BP, LGALS8, LGALS9, LHX2, LIF, LIFR, LIG4, LILRA1, LILRA2, LILRA3, LILRB1, LILRB2, LILRB3, LINC02210-CRHR1, LMLN, LMNA, LNPEP, LOC102723407, LOC102724334, LOC102724971, LOC102725035, LOC105379528, LOC107987462, LONP1, LOX, LOXL2, LPA, LPAR1, LPAR2, LPAR3, LPIN2, LRAT, LRG1, LRIG1, LRIT1, LRP1, LRP2, LRP5, LRP6, LRPAP1, LRPPRC, LRRC18, LRRC31, LSP1, LST1, LTA, LTB, LTB4R, LTB4R2, LTBR, LVRN, LY6G5B, LY6G5C, LY6G6C, LY6G6D, LY6G6F, LY96, LYVE1, LYZ, MAB21L2, MACIR, MAGEE1, MAGI3, MAL, MALT1, MANF, MAP1LC3A, MAP1LC3B, MAP2K1, MAP2K4, MAP2K7, MAP3K11, MAP3K2, MAP3K3, MAP3K4, MAP3K5, MAP3K7, MAP4K3, MAPK1, MAPK10, MAPK13, MAPK14, MAPK3, MAPK8, MAPK9, MAPT, MARCHF1, MARCKS, MARCO, MARF1, MARK1, MARK2, MASP1, MASP2, MAST3, MBD2, MBD4, MBL2, MBNL1, MBP, MCAM, MCCD1, MCL1, MDC1, MDGA2, MDK, MDM2, MDM4, MECOM, MECP2, MEFV, MERTK, MET, METTL3, MFAP1, MFAP4, MGARP, MGAT5, MIA, MIA3, MIB1, MICA, MICB, MIF, MINDY4, MIP, MITF, MKI67, MMEL1, MMP1, MMP10, MMP12, MMP13, MMP14, MMP15, MMP16, MMP17, MMP19, MMP2, MMP20, MMP25, MMP3, MMP7, MMP8, MMP9, MMRN1, MNAT1, MOBP, MOG, MOK, MON2, MOS, MPG, MPIG6B, MPO, MPP1, MRC1, MRE11, MRPL17, MS4A1, MSC, MSH2, MSH3, MSH5, MSH6, MSI1, MSMB, MSRA, MST1, MSTN, MT-CO1, MT-CO2, MT-ND1, MTA1, MTDH, MTF1, MTHFR, MTMR3, MTNR1B, MTOR, MTR, MTRR, MTX1, MUC1, MUC17, MUC2, MUC22, MUC3A, MUC3B, MUC4, MUC5AC, MUC5B, MUCL3, MUL1, MUTYH, MX1, MYBBP1A, MYC, MYCN, MYD88, MYDGF, MYO18B, MYO9B, N4BP1, NAA10, NAA25, NADSYN1, NAF1, NAMPT, NAT10, NAT2, NAV2, NBN, NCAM1, NCF1, NCF2, NCF4, NCKIPSD, NCOA1, NCOA3, NCOA5, NCOR1, NCOR2, NCR3, NDST1, NDUFA13, NDUFA7, NDUFS3, NEBL, NECAB2, NEDD9, NELFCD, NELFE, NELL1, NEU1, NEU3, NFAT5, NFATC1, NFATC2, NFE2L2, NFIA, NFIL3, NFKB1, NFKBIA, NFKBIB, NFKBIE, NFKBIL1, NFYA, NGF, NHS, NKAP, NKAPL, NKX2-1, NLRC3, NLRC5, NLRP1, NLRP2, NLRP3, NLRP6, NLRX1, NME1, NMNAT3, NMT1, NNAT, NOD1, NOD2, NONO, NOS1, NOS2, NOS3, NOTCH1, NOTCH3, NOTCH4, NOX4, NPAS2, NPC2, NPPA, NPPB, NPSR1, NQO1, NR1I2, NR1I3, NR1I4, NR2C2, NR2F1, NR3C1, NR4A1, NR4A2, NR4A3, NRM, NRP1, NRSN1, NT5E, NTN1, NTRK1, NUCB2, NUMB, NUP62, NUP88, NXF1, OAZ1, OCLN, ODC1, ODF1, OGG1, OLIG3, OLR1, OPN1LW, OPRK1, OR12D3, OR2AG1, OR2H2, OR5V1, ORAI1, ORMDL3, OS9, OSCAR, OSCP1, OSM, OSMR, OXA1L, P2RX1, P2RX2, P2RX3, P2RX4, P2RX5, P2RX6, P2RX7, P2RY1, P2RY11, P2RY12, P2RY2, P4HB, PADI2, PADI3, PADI4, PADI6, PAEP, PAG1, PAK1, PAK3, PAM, PAPOLA, PARD6A, PARP1, PARP2, PARP9, PAX5, PBOV1, PBX2, PCBP1, PCBP4, PCDH15, PCLAF, PCNA, PCNP, PCSK1, PCSK6, PCSK9, PCYT1A, PDC, PDCD1, PDCD1LG2, PDCD5, PDE2A, PDE3A, PDE4A, PDE4D, PDE7A, PDGFD, PDGFRA, PDIA3, PDK1, PDLIM3, PDLIM7, PDPK1, PDPN, PDS5A, PEBP1, PECAM1, PELP1, PER2, PER3, PF4, PFKFB3, PGBD1, PGF, PGK1, PGLYRP1, PGM1, PGR, PHACTR3, PHEX, PHF19, PHLDB1, PHRF1, PHTF1, PI3, PIEZO1, PIGR, PIK3CA, PIK3CB, PIK3CD, PIK3CG, PIK3R2, PIK3R3, PIM1, PIM2, PIN1, PIR, PITX2, PIWIL1, PIWIL2, PIWIL4, PKD1, PKD2L1, PKN1, PLA2G10, PLA2G1B, PLA2G2A, PLA2G4A, PLAAT4, PLAT, PLAU, PLAUR, PLB1, PLCG2, PLCL1, PLCL2, PLD1, PLD3, PLD4, PLEK, PLEKHO1, PLG, PLK1, PLK3, PLTP, PML, PNPLA2, POLD1, POLDIP2, POLG2, POMC, PON1, PON2, POSTN, POT1, POTEF, POTEM, POU2AF1, POU2F1, POU2F2, POU3F1, POU5F1, PPAN, PPAN-P2RY11, PPARA, PPARG, PPARGC1B, PPBP, PPCDC, PPIA, PPIG, PPIL4, PPM1A, PPM1D, PPP1R10, PPP1R11, PPP1R12C, PPP1R15A, PPP1R1A, PPP1R2C, PPT2, PRAM1, PRAP1, PRCP, PRDM1, PRDM10, PRDM16, PRDM8, PRDX2, PRDX5, PRDX6, PRELP, PRF1, PRG4, PRKCA, PRKCB, PRKCH, PRKCQ, PRKCZ, PRKN, PRL, PRMT1, PRMT5, PROC, PROM1, PROP1, PRORP, PRR12, PRRC2A, PRRT1, PRRT2, PRSS2, PRSS55, PRTN3, PSEN1, PSG5, PSIP1, PSMA4, PSMB5, PSMB6, PSMB8, PSMB9, PSMD12, PSMD7, PSMD9, PSMG1, PSORS1C1, PSTPIP1, PTBP1, PTCH1, PTEN, PTGER2, PTGER4, PTGES, PTGS1, PTGS2, PTH, PTHLH, PTK2, PTK2B, PTMA, PTN, PTPN11, PTPN14, PTPN2, PTPN22, PTPRC, PTPRJ, PTPRK, PTPRU, PTX3, PUF60, PXK, PYCARD, PYDC1, QPCT, QPCTL, QTGAL, RAB14, RAB40B, RAB8A, RABEP1, RABEPK, RABGEF1, RAC1, RAC2, RAD51B, RAF1, RAG1, RAG2, RAMP2, RAP1A, RAP2A, RAPH1, RARA, RARB, RARG, RARRES2, RASGRP1, RASGRP2, RASL12, RAVER1, RB1, RBFOX1, RBM45, RBP2, RBP4, RBPJ, RCAN1, RCAN3, RCHY1, RDX, RECK, REG1A, REL, RELA, REM1, REN, RET, RETN, REV3L, REXO1, RFC1, RGCC, RGMB, RGS1, RGS12, RHBDF2, RHCE, RHO, RIMS2, RIPK1, RIPOR2, RIT2, RMC1, RMDN1, RMDN2, RMDN3, RNASE1, RNASE2, RNASE3, RNASEH2B, RNF19A, RNF2, RNF5, RO60, ROBO1, ROBO3, ROPN1L, RORA, RORC, ROS1, RPL17, RPL17-C18orf32, RPL37A, RPP14, RPP21, RPS18, RPS19, RPS4X, RPS6KA3, RPS6KA4, RPS6KA5, RPSA, RRAS, RRM2, RSBN1, RSPO2, RTKN2, RTL1, RUNX1, RUNX2, RXRA, RYR1, S100A1, S100A10, S100A11, S100A12, S100A4, S100A8, S100A9, S100B, S1PR1, S1PR2, S1PR3, SAA1, SAA2, SAA4, SAAL1, SACM1L, SAMD9, SAPCD1, SAR1A, SARDH, SAT1, SATB2, SCD, SCD5, SCG2, SCLY, SCO2, SDC1, SDC2, SDC3, SDC4, SDF2L1, SEC14L2, SELE, SELENOS, SELL, SELP, SEMA3A, SEMA3C, SEMA4A, SEMA4D, SEMA6A, SEMA6B, SEMA7A, SENP1, SERPINA1, SERPINA3, SERPINB2, SERPINC1, SERPINE1, SERPINF1, SERPINF2, SERPINH1, SESN2, SETD2, SETMAR, SF3B6, SFRP1, SFRP2, SFRP4, SFRP5, SFTA2, SFTPA2, SFTPD, SGCA, SGCG, SGCZ, SGSM3, SH2B3, SH2D1A, SH3BP2, SH3BP4, SH3PXD2A, SHBG, SHCBP1, SHH, SIAE, SIGIRR, SIGLEC1, SIGLEC7, SIGLEC9, SIK1, SIRPA, SIRT1, SIRT6, SKIC2, SLAMF1, SLC11A1, SLC12A9, SLC14A2, SLC16A3, SLC16A4, SLC17A2, SLC17A4, SLC17A5, SLC19A1, SLC22A1, SLC22A2, SLC22A4, SLC22A5, SLC25A12, SLC28A2, SLC2A1, SLC2A3, SLC38A1, SLC3A2, SLC40A1, SLC44A4, SLC46A1, SLC52A1, SLC52A2, SLC5A5, SLC5A7, SLC60A2, SLC6A11, SLC6A2, SLC7A4, SLC7A5, SLC7A9, SLC8A3, SLCO1C1, SLCO6A1, SLIT3, SLPI, SLURP1, SMAD1, SMAD3, SMAD7, SMG1, SMG7, SMIM40, SMO, SMOX, SMPD1, SMR3A, SMS, SMTNL2, SMUG1, SNAI1, SNAI2, SNAPIN, SNCA, SNW1, SOAT1, SOCS1, SOCS2, SOCS3, SOD1, SOD2, SOD3, SOST, SOX4, SOX5, SP1, SPA17, SPAG11A, SPAG11B, SPAG16, SPARC, SPATA2, SPESP1, SPHK1, SPHK2, SPP1, SPR, SPRED2, SPRY1, SPRY2, SPSB1, SPZ1, SQSTM1, SRC, SRF, SRGAP1, SRL, SRP54, SRSF11, SRY, SSB, SSRP1, SST, SSTR4, ST6GAL1, ST6GALNAC5, STAG1, STAT1, STAT3, STAT4, STAT5A, STAT5B, STAT6, STATH, STC2, STEAP4, STIM1, STRA6, STS, STXBP6, SUB1, SULT2A1, SUMO1, SUMO2, SUMO3, SUMO4, SUOX, SUPT20H, SYBU, SYNGAP1, SYNGR1, SYNM, SYT1, SYVN1, TAB2, TAC1, TAC4, TACR1, TACR2, TACR3, TADA1, TAGAP, TAGLN, TAL1, TAP1, TAP2, TAPBP, TARP, TAT, TAX1BP3, TBC1D9, TBCA, TBPL1, TBX1, TBX21, TBX3, TBX5, TBXAS1, TCEA1, TCF19, TCF3, TCF7L2, TCN2, TCP11L1, TEC, TEF, TEK, TEP1, TERF2, TERF2IP, TERT, TESPA1, TET1, TF, TFDP1, TFEB, TFF1, TFF2, TFF3, TFPI2, TG, TGFA, TGFB1, TGFB2, TGFB3, TGFBI, TGFBR1, TGIF1, TGM2, THBD, THBS1, THEMIS, THNSL2, THOP1, THY1, TIA1, TICAM2, TIE1, TIGIT, TIMD4, TIMELESS, TIMP1, TIMP2, TIMP3, TINAGL1, TIPE2, TIRAP, TLE3, TLR1, TLR10, TLR2, TLR3, TLR4, TLR5, TLR7, TLR8, TLR9, TM7SF2, TMED2, TMED7, TMED7-TICAM2, TMEM147, TMEM158, TMEM179, TMEM187, TMEM235, TMEM60, TMPO, TMPRSS13, TNC, TNF, TNFAIP2, TNFAIP3, TNFRSF10A, TNFRSF10B, TNFRSF11A, TNFRSF11B, TNFRSF12A, TNFRSF13C, TNFRSF14, TNFRSF17, TNFRSF18, TNFRSF1A, TNFRSF1B, TNFRSF25, TNFRSF4, TNFRSF6B, TNFRSF8, TNFRSF9, TNFSF10, TNFSF11, TNFSF12, TNFSF12-TNFSF13, TNFSF13, TNFSF13B, TNFSF14, TNFSF15, TNFSF4, TNFSF9, TNIP1, TNIP3, TNNC1, TNNI3, TNPO3, TNXB, TP53, TP63, TP73, TPD52, TPH2, TPI1, TPMT, TPO, TPP1, TPPP, TPSAB1, TPT1, TRA, TRAF1, TRAF3, TRAF3IP2, TRAF5, TRAF6, TRAP, TRB, TRD, TREH, TREM1, TREM2, TREX1, TRG, TRIM10, TRIM15, TRIM21, TRIM26, TRIM3, TRIM31, TRIM39, TRIM39-RPP21, TRIM40, TRPC1, TRPC5, TRPM2, TRPM3, TRPS1, TRPV1, TRPV2, TRPV4, TSBP1, TSC22D3, TSLP, TSPAN5, TSPO, TTC38, TTN, TTR, TXN, TXNDC5, TXNIP, TXNRD1, TYK2, TYMP, TYMS, TYRO3, TYROBP, TYRP1, UBASH3A, UBASH3B, UBE2L3, UBE2N, UBL5, UBTF, UCN, UCN2, UCN3, UCP2, UGCG, UGT1A1, UGT1A10, UGT1A4, UGT1A6, UGT1A7, UGT1A8, UHRF1, UNC5B, UNC5C, UNG, UPK3B, UQCC2, UQCRFS1, URI1, USO1, UTRN, UTS2R, VARS1, VARS2, VAV1, VCAM1, VDAC1, VDR, VEGFA, VEGFC, VEGFD, VIL1, VIM, VIP, VIPR1, VPREB1, VPS37C, VPS51, VPS52, VSIG4, VSTM1, VTCN1, VTN, VWA7, VWF, WARS1, WARS2, WDFY4, WDR11, WDR26, WDR27, WHR1, WIF1, WNK1, WNT1, WNT10B, WNT16, WNT3, WNT5A, XBP1, XCL1, XIAP, XPR1, XRCC1, XRCC4, YAP1, YME1L1, YWHAZ, YY1, ZAP70, ZBTB16, ZBTB38, ZBTB7A, ZC3H12A, ZC3HC1, ZCCHC2, ZDHHC2, ZFP36, ZFP42, ZFYVE9, ZGLP1, ZKSCAN4, ZNF175, ZNF292, ZNF302, ZNF334, ZNF391, ZNF423, ZNF469, ZNF595, ZNF644, ZNF679, ZNRD2, ZPBP2, ZSCAN26
Column: Table3.XLSX-Sheet1-DisGeNET
Caption: Click here for additional data file

Genes (13): CD244, CIITA, HGF, IL10, IL6, LACC1, LTA, MIF, NFKBIL1, NLRP1, PSTPIP1, PTPN22, SLC22A4
Column: Table3.XLSX-Sheet1-OMIM
Caption: Click here for additional data file

Paper: PMC10009275 (part 1 of 2)
